Paper: PMC12575707
Source: Rummagene, which extracts columns of genes from supplementary tables. Genes are given as human symbols even where the study used another organism, and not in the table's order.

Column: 41467_2025_Article_64933.nxml-Table_2-Gene; 41467_2025_64933_MOESM6_ESM.xlsx-Sheet1-Unnamed_0; 41467_2025_64933_MOESM14_ESM.xlsx-Sheet1-Unnamed_0
Genes (5): GIGYF1, GRM7, RIF1, SLC5A3, YLPM1

Column: 41467_2025_64933_MOESM7_ESM.xlsx-Sheet1-gene; 41467_2025_64933_MOESM11_ESM.xlsx-Sheet1-Unnamed_0; 41467_2025_64933_MOESM12_ESM.xlsx-Sheet1-Unnamed_0; 41467_2025_64933_MOESM15_ESM.xlsx-Sheet1-gene
Genes (13): APBA1, BLTP1, BSN, GIGYF1, GRM7, MC4R, PCSK1, RIF1, SLC5A3, SLTM, UBR2, UBR3, YLPM1

Column: 41467_2025_64933_MOESM17_ESM.xlsx-Sheet1-protein; 41467_2025_64933_MOESM18_ESM.xlsx-Sheet1-protein
Genes (6): CD164, CD276, LECT2, NCAN, ODAM, TNFSF12
